Gene lists read by software from the paper's tables and supplementary files (Rummagene). Names were converted to human gene symbols, whatever the organism studied; row order is not kept.

Genes (12): ADGRV1 CDH23 GJB2 MYO15A MYO7A OTOF PCDH15 SLC26A4 STRC TECTA TMC1 USH2A
Column: LIO2-6-958.nxml--Unnamed_2
Caption: that possess functionally distinct roles owing to their distinct gene expression patterns (Figure 2). **1**  Summary of hearing loss phenotype and gene expression profiles of the prevalent deafness genesLocus (OMIM)DFNB1ADFNA3ADFNB16DFNB4DFNA12DFNB3DFNA11DFNB2, USH1BUSH2ADFNB12USH1DUSH2CDFNA36DFNB7/11DFNB23USH1FDFNB9DFNB8/10

Paper: PMC8513455
